Paper: PMC8320699
Source: Rummagene, which extracts columns of genes from supplementary tables. Genes are given as human symbols even where the study used another organism, and not in the table's order.

Column: Table_1.xlsx-supplementaryTable1-The_40_ferroptosis_related_genes
Caption: from Stockwell et al’s research were analyzed in the current study (15) (shown in **Supplementary Table S1**)  Click here for additional data file
Genes (40): ACSL4, AKR1C1, AKR1C2, AKR1C3, ALOX12, ALOX12B, ALOX15, ALOX15B, ALOX5, ALOX5AP, ALOXE3, ATP5MC3, CARS1, CBS, CD44, CHAC1, CISD1, CRYAB, CS, DPP4, EMC2, FANCD2, FDFT1, GCLC, GCLM, GLS2, GPX4, GSS, HMGCR, HSPB1, LPCAT3, MT1G, NCOA4, NFE2L2, PTGS2, RPL8, SAT1, SLC7A11, TFRC, TP53

Column: Table_1.xlsx-SupplementaryTable2-The_cell_markers_of_28_immune_cells
Caption: from Stockwell et al’s research were analyzed in the current study (15) (shown in **Supplementary Table S1**)  Click here for additional data file
Genes (767): ABAT, ABCA1, ABCB1, ABCD1, ABHD3, ABTB1, ACADM, ACAP1, ACP5, ACTG1, ACTN4, ACTR3, ADA2, ADAM12, ADAM28, ADAM8, ADAMTS12, ADAMTS3, ADCY9, ADGRE1, ADGRE3, ADRM1, AHCYL1, AHCYL2, AHNAK, AHSA1, AICDA, AIF1, AIM2, AKNA, AKR7A3, AKT3, ALCAM, ALDH1A2, ALDH3A2, ALDH9A1, ALOX15, AMPD2, AMT, ANK1, ANKRD22, ANXA5, APOBEC3A, APOL3, AQP3, AQP9, ARHGAP10, ARHGAP15, ARHGAP25, ARL1, ASB2, ASGR1, ASGR2, ATIC, ATM, ATP10D, ATP5F1A, ATP5F1B, ATP5MG, ATP6V1A, ATP6V1B2, AXL, B3GALNT1, B3GALT2, B3GAT1, BACH2, BASP1, BBS12, BCL11B, BCL2, BCL2L1, BCL6, BIRC3, BIRC5, BLK, BMI1, BRIP1, BST1, BST2, BTN2A2, BTN3A2, BTNL8, BZW2, C1GALT1C1, C1QB, C1QC, C1orf162, C1orf54, C2CD4A, C2CD4B, C3AR1, C5AR2, C5orf15, CA2, CALD1, CAMTA1, CAPG, CAPZA1, CARD8, CASP3, CASP5, CASQ1, CAVIN2, CBX6, CCDC88A, CCL1, CCL13, CCL14, CCL18, CCL20, CCL21, CCL23, CCL26, CCL3L1, CCL3L3, CCL4, CCL5, CCNA1, CCNA2, CCNB1, CCR2, CCR5, CCR7, CCR9, CCT6B, CD101, CD109, CD14, CD151, CD160, CD180, CD19, CD1D, CD2, CD200, CD207, CD209, CD22, CD27, CD300E, CD300LB, CD300LF, CD302, CD33, CD36, CD37, CD38, CD3D, CD3E, CD3G, CD4, CD40, CD47, CD48, CD52, CD53, CD55, CD59, CD6, CD63, CD68, CD69, CD7, CD70, CD72, CD79B, CD83, CD84, CD86, CD8A, CD96, CDA, CDC25C, CDC5L, CDC7, CDH2, CDH3, CDHR1, CDK5, CDK5R1, CDKN3, CEACAM3, CEACAM8, CEBPA, CENPF, CETN3, CFHR3, CFL1, CFLAR, CFP, CHRM3, CHST12, CHST15, CLCN5, CLEC10A, CLEC17A, CLEC1A, CLEC4A, CLEC4C, CLEC5A, CLEC7A, CLEC9A, CLIC2, CLIC3, CLTB, CMA1, CMKLR1, CNPY3, CNPY4, CNR1, CNR2, COL23A1, COL4A1, COL4A4, COL5A3, COX7A2L, CPA3, CPM, CR2, CREB1, CREB3L4, CREB5, CRTAM, CRTC2, CRTC3, CRYBB1, CSE1L, CSF1, CSF1R, CSF2, CSF2RA, CSF3R, CSNK2A2, CSRP2, CSTA, CSTB, CTBS, CTPS1, CTSD, CTSG, CTSS, CTSZ, CXCL1, CXCR1, CXCR2, CXCR4, CXCR6, CYBB, CYLD, CYP27A1, CYP27B1, CYRIA, CYTH1, DAB1, DAB2, DACH1, DAPK1, DAPK2, DAPP1, DARS1, DAXX, DAZAP2, DBNL, DCAF12, DDX17, DDX55, DEPDC5, DGKH, DHFR, DLC1, DLEU7, DLL4, DNAJC12, DOC2B, DOCK9, DPP4, DPYD, DRC2, DUSP14, DUSP2, DUSP6, DYNLL1, DYRK2, EGR3, EIF1, EIF3M, EIF4A1, ELMO2, ELMOD3, EMP1, EMP3, ENC1, ENG, ENPP1, ENTPD5, ERBB3, ESCO2, ETS1, EVI5, EXO1, EXOC6, EXOSC9, EZH2, F11R, F12, F13A1, FABP1, FABP5, FADD, FASLG, FBXO30, FCAR, FCER1A, FCER1G, FCGR1A, FCGR2A, FCGR2B, FCGR2C, FCGR3A, FCGR3B, FCN1, FCRL1, FCRL2, FCRL3, FCRL4, FCRL5, FCRL6, FCRLA, FERMT3, FES, FFAR2, FGF18, FGF2, FGF7, FKBP4, FLT3LG, FN1, FOSB, FOSL1, FOXP3, FPR1, FPR2, FRAT2, FRMD4A, FST, FSTL1, FTL, FUCA1, FURIN, FUT4, FUT5, FYN, FZD2, FZR1, GAB3, GABARAP, GASK1B, GATA2, GATA3, GATM, GBP3, GDE1, GEMIN6, GFPT2, GIPR, GLIPR1, GLS2, GLUD1, GM2A, GMPR, GNAI1, GNG7, GNLY, GPR137B, GPR18, GPR183, GPR25, GPR27, GPR65, GPRC5C, GPSM3, GPT2, GPX1, GRB2, GREM2, GRIN1, GSS, GSTA4, GUSB, GZMA, GZMH, GZMK, GZMM, HAL, HAPLN3, HAVCR1, HDAC9, HDC, HDGFL2, HELLS, HEY1, HIGD1A, HIVEP2, HK3, HLA-DMB, HLA-DOB, HLA-DPA1, HLA-DPB1, HLA-DQA1, HLA-DQA2, HLA-E, HNMT, HOXA1, HRH1, HS2ST1, HS3ST1, HSD11B1, HSPA4, HSPA6, HSPB6, HTR2B, HUNK, HVCN1, IARS1, ICAM2, ICAM3, IDH3A, IFI16, IFITM2, IFT80, IGF1, IGF2, IGFBP5, IGSF6, IKZF1, IL10RB, IL12A, IL17A, IL17C, IL17F, IL17RA, IL17RC, IL17RE, IL18BP, IL1RN, IL21R, IL23A, IL26, IL2RB, IL32, IL34, IL3RA, IL4R, IL5RA, ILDR1, INKA2, INPP5F, IRAG2, IRF1, ISM2, ITGA2B, ITGA4, ITGA9, ITGAL, ITGAM, ITGB1, ITGB2, ITGB4, ITIH2, ITK, IVNS1ABP, KANK2, KDM4C, KIF11, KIR2DL1, KIR2DL2, KIR2DL3, KIR2DS1, KIR2DS2, KIR2DS4, KIR2DS5, KIR3DL1, KIR3DL2, KIRREL3, KLF5, KLHL21, KLHL7, KLRC1, KLRF1, KLRG1, KNTC1, KRT23, KRT80, KRT86, L1CAM, LAIR2, LAMC1, LAMP2, LAMP3, LCK, LCORL, LDB3, LGALS1, LGMN, LILRA5, LILRB5, LIME1, LIPA, LMNB1, LONRF3, LRP1, LRRC32, LRRC42, LSP1, LST1, LTC4S, LTK, MAGED1, MAK, MAN1B1, MAPK7, MARCKSL1, MARCO, MBP, MC5R, MDH1, METRNL, METTL21A, MFAP3L, MGAM, MICA, MICAL3, MICB, MINPP1, MLST8, MMD, MMP12, MMP15, MMP25, MNDA, MOCOS, MPL, MPZL1, MRC1, MS4A1, MS4A2, MS4A6A, MSRB1, MYC, MYL6B, NAA16, NCAM1, NCF1, NCOA4, NCR1, NCR2, NDUFB9, NEFL, NFATC2IP, NFKBIA, NIBAN3, NKG7, NME8, NOL11, NOS2, NOTCH3, NPL, NR4A3, NRP1, NRP2, NTRK1, NUCB2, NUF2, OFD1, OGT, OSBPL1A, P2RX5, P2RY10, P2RY14, PARVG, PDCD1, PDCD1LG2, PDCD6, PDE4B, PDE6C, PDGFRL, PDIA4, PDPN, PELO, PGGHG, PHLDA1, PHRF1, PIK3IP1, PILRA, PKD2L2, PKM, PLA2G4A, PLAU, PLEK, PNOC, PNPLA6, PORCN, PQBP1, PRC1, PRDX1, PROK2, PRSS23, PSAP, PSAT1, PSMC4, PTGDR2, PTGER2, PTGES2, PTGIR, PTGS1, PTGS2, PTRH2, RAB1A, RAB27B, RAB38, RAE1, RAET1E, RALB, RARA, RBMS3, RCSD1, RDX, REPS1, RETNLB, RETREG1, RGS1, RGS16, RHOA, RNASE2, RNASE3, RNF125, RNF128, RNF141, RPL37A, RPS24, RPS7, RPS9, RRAGD, RRP12, RTKN2, RUBCN, RUNX2, RYR1, S100A12, S100A4, S100A8, S100A9, SAMSN1, SAV1, SCG2, SDCBP, SEC14L1, SELE, SELL, SELP, SERTAD2, SETD7, SFXN3, SH2D6, SH3KBP1, SIGLEC1, SIGLEC10, SIGLEC14, SIGLEC5, SIGLEC6, SIGLEC7, SIGLEC8, SIGLEC9, SIK1, SIRPA, SIRPG, SIT1, SKAP1, SLA, SLAMF9, SLC15A3, SLC18A2, SLC25A37, SLC35B3, SLC6A4, SLC7A7, SMAD4, SMCO4, SNURF, SORL1, SOX5, SP100, SPCS3, SPIB, SPP1, SRA1, ST3GAL6, ST8SIA4, STAB1, STAC, STAP1, STAT5A, STAT5B, STEAP4, STX4, SYNM, TACSTD2, TAGAP, TAL1, TBX21, TCL1A, TEX264, TFEC, THBD, THUMPD2, TIGIT, TIMM13, TIPIN, TLR8, TLR9, TMBIM6, TMED2, TMPRSS3, TNFAIP2, TNFRSF10C, TNFRSF11A, TNFRSF17, TNFRSF1A, TNFRSF6B, TNFSF14, TNIP2, TOGARAM2, TOX4, TPK1, TRADD, TRAF1, TRAF3IP2, TRAT1, TREM1, TREM2, TREML1, TREML4, TRIB2, TSLP, TXNIP, TYRO3, UBA52, UBASH3A, UBD, ULBP1, UPK3A, UPP1, UQCRB, USP9Y, VCAM1, VIM, VNN1, VNN2, WIPF1, WNT5B, XPO6, XRCC6, YBX2, ZAP70, ZCCHC2, ZCRB1, ZEB2

Column: fonc-11-623313.nxml--id
Caption: associated with prognosis; 17 genes were found to be correlated with PCa RFS ( **Table 1**)  Univariate Cox regression results of 40 ferroptosis related genesGCLCGCLMGLS2GPX4GSSHMGCRHSPB1CRYABLPCAT3MT1GNCOA4NFE2L2PTGS2RPL8SAT1SLC7A11FDFT1TFRCTP53EMC2
Genes (20): ACSL4, AKR1C1, AKR1C2, AKR1C3, ALOX12, ALOX12B, ALOX15, ALOX15B, ALOX5, ALOX5AP, ALOXE3, ATP5MC3, CARS1, CBS, CD44, CHAC1, CISD1, CS, DPP4, FANCD2

Column: fonc-11-623313.nxml--id_1
Genes (20): CRYAB, EMC2, FDFT1, GCLC, GCLM, GLS2, GPX4, GSS, HMGCR, HSPB1, LPCAT3, MT1G, NCOA4, NFE2L2, PTGS2, RPL8, SAT1, SLC7A11, TFRC, TP53
